Source: Rummagene, which extracts columns of genes from supplementary tables. Genes are given as human symbols even where the study used another organism, and not in the table's order.

Genes (10): GAPDH, MTOR, CCN2, YAP1, MT-CO2, AKT1, PTGER4, CREB1, FASN, THY1
Column: 13046_2019_1219_MOESM1_ESM.docx-0-Antibodies
Caption: The sequences for the COX2 shRNA and YAP gene were listed in Additional file **1**  Table S1. Antibodies for immunoblots and immunohistochemistry. Table S2. Sequence of primers of qRT-PCR used in experiment. Table S3. Primers of siRNAs. Table S4. Sequence of lentivirus. (DOCX 17 kb)

Genes (9): FASN, CCN2, ACLY, CCN1, SCD, PTGER1, PTGER4, PTGER3, YAP1
Column: 13046_2019_1219_MOESM1_ESM.docx-1-Gene

Paper: PMC6540399
